Gene lists read by software from the paper's tables and supplementary files (Rummagene). Names were converted to human gene symbols, whatever the organism studied; row order is not kept.

Genes (1519): A2M, AAMDC, AANAT, ABCA2, ABCA4, ABCC5, ABCD3, ABHD2, ABR, ABRACL, ACADVL, ACKR3, ACP5, ACTA2, ACTN4, ADAM9, ADAMTS1, ADAMTS18, ADAMTS5, ADCYAP1, ADD3, ADI1, ADM, ADRA2C, AEBP1, AGL, AGPAT2, AHI1, AHNAK, AIF1L, AIPL1, AK5, AKAP12, AKAP9, AKR1C1, AKR1C2, ALCAM, ALDH1A1, ALDH1A3, ALDH9A1, ALDOC, AMER2, AMIGO2, ANGPTL1, ANGPTL4, ANKRD33, ANKRD33B, ANKRD37, ANKRD9, ANLN, ANXA1, ANXA11, ANXA2, ANXA3, ANXA4, ANXA5, ANXA6, AOC2, AOC3, AP1S2, APC, APCDD1, APLP2, APOC1, APOE, APOLD1, APP, AQP1, ARF4, ARHGAP11A, ARHGAP18, ARHGAP29, ARID5B, ARL4A, ARL4D, ARL6IP1, ARMC9, ARPC1B, ARR3, ASAH1, ASCL1, ASCL2, ASF1B, ASPM, ASS1, ATAD2, ATF3, ATF5, ATOH7, ATP1A1, ATP1A2, ATP1B1, ATP1B3, ATP2B4, ATP6V0E1, ATP6V1C2, AURKA, AURKB, B2M, B4GALT1, BAALC, BACE2, BAMBI, BARHL2, BASP1, BBC3, BCAM, BCAS4, BCAT1, BDNF, BEST1, BEX1, BEX5, BHLHE22, BHLHE40, BHLHE41, BIRC5, BIRC7, BLVRB, BMP2, BMP3, BMP4, BMP7, BNIP3, BOC, BRCA2, BSG, BST2, BTBD17, BTBD8, BTC, BTG2, BTG3, BUB1, BUB1B, C11orf87, C11orf96, C12orf75, C1QL1, C1QL2, C1QTNF1, C1R, C1S, C1orf21, C1orf54, C21orf58, C3orf70, C8orf76, CA10, CA14, CA2, CABP2, CABP5, CABP7, CACNA2D3, CACNG3, CADPS, CADPS2, CALB2, CALD1, CALU, CALY, CAMK2N2, CAPG, CARHSP1, CAST, CAT, CAV1, CAV2, CAVIN1, CBLN1, CBR1, CC2D2A, CCDC13, CCDC181, CCDC33, CCDC34, CCDC80, CCK, CCL2, CCN1, CCN2, CCNA1, CCNA2, CCNB1, CCNB2, CCND1, CCND2, CD151, CD164, CD24, CD44, CD55, CD63, CD9, CD99, CDC20, CDC25B, CDC25C, CDC42EP1, CDC42EP4, CDC42EP5, CDC45, CDC6, CDCA3, CDCA5, CDCA8, CDH1, CDH6, CDH7, CDHR1, CDK1, CDK18, CDK6, CDKN1A, CDKN1C, CDKN2C, CDKN3, CDO1, CDON, CDT1, CEBPB, CEBPD, CELF4, CENPA, CENPE, CENPF, CENPH, CENPK, CENPM, CENPN, CENPU, CENPW, CEP170B, CEP55, CFI, CHADL, CHCHD10, CHEK1, CHGA, CHGB, CHPF, CHPT1, CHRNA1, CHRNA3, CHST11, CHST2, CHSY3, CIB1, CITED2, CITED4, CKAP2, CKAP2L, CKB, CKS1B, CKS2, CLDN1, CLDN10, CLDN11, CLDN19, CLDN4, CLDN5, CLDN7, CLIC1, CLIC5, CLIC6, CLMB, CLSPN, CLSTN2, CLU, CLUL1, CNGB1, CNGB3, CNKSR3, CNN2, CNN3, CNTN2, CNTNAP2, COBLL1, COL11A1, COL16A1, COL18A1, COL1A1, COL1A2, COL23A1, COL2A1, COL3A1, COL4A1, COL4A2, COL5A2, COL6A2, COL8A1, COL8A2, COL9A1, COL9A2, COL9A3, COLEC12, COLGALT2, COMT, COTL1, COX14, COX7A1, COXFA4L2, CP, CPAMD8, CPEB4, CPLX3, CPLX4, CPNE4, CPNE8, CPQ, CPXM1, CPXM2, CRABP1, CRABP2, CREB5, CRIM1, CRISPLD1, CRTAC1, CRTAP, CRX, CRYAB, CRYBG3, CRYL1, CRYM, CSPG5, CSRNP1, CSRP1, CSRP2, CST3, CSTB, CTBS, CTNNAL1, CTNNB1, CTSB, CTSC, CTSD, CTSH, CTSL, CTSV, CXCL14, CXCR4, CYB5A, CYB5R2, CYBA, CYP1B1, CYP26A1, CYP27A1, CYP4V2, CYSTM1, DAAM1, DAAM2, DAB2, DAPL1, DBI, DCBLD2, DCN, DCT, DCX, DDIT3, DDIT4, DDR2, DEFB119, DEPDC1, DES, DHCR24, DHCR7, DHRS3, DIAPH3, DIO2, DIPK1C, DKK3, DLGAP5, DLK1, DLL1, DLL4, DMKN, DNAJB1, DNAJC1, DNAJC3, DNER, DOK5, DOK6, DPF1, DPP10, DPYSL3, DSC2, DSEL, DSG2, DSP, DST, DTL, DTYMK, DUSP1, DUSP2, DUSP4, DUSP5, DUSP6, DUT, E2F1, E2F7, E2F8, EBF1, EBF3, ECHDC2, ECRG4, ECT2, EDIL3, EDNRB, EEF1A1, EEF1A2, EEF1D, EFEMP1, EFEMP2, EFHD1, EFHD2, EFNA1, EFNA5, EFR3B, EGFLAM, EGFR, EGR1, EGR2, EGR3, EGR4, ELAVL2, ELAVL3, ELAVL4, ELF3, ELFN1, ELMOD1, ELN, ELP4, EMC10, EMID1, EMP1, EMP2, EMP3, ENC1, ENHO, ENO1, ENO2, ENPP2, EOMES, EPAS1, EPB41L2, EPCAM, EPHA2, EPHA8, EPS8L1, ERBB4, ERICH5, ERMN, ESCO2, ESPN, ETS2, ETV1, EVA1A, EVA1B, EYA1, EYS, EZR, F3, FABP5, FABP7, FADS3, FAIM, FAM107A, FAM111A, FAM111B, FAM114A1, FAM131C, FAM13A, FAM161A, FAM162A, FAM89A, FANCI, FAT1, FAT3, FBLN1, FBLN2, FBLN5, FBN1, FBXO2, FBXO5, FCGRT, FDFT1, FEZF2, FGF12, FGF19, FGFR1, FGFR2, FGFR3, FGFRL1, FHIT, FHL2, FIBCD1, FILIP1L, FJX1, FKBP10, FLNA, FLNB, FLRT2, FLRT3, FLT1, FN1, FOLR1, FOS, FOSB, FOSL2, FOXC1, FOXM1, FOXP1, FRZB, FSTL1, FSTL5, FTH1, FTL, FUOM, FXYD1, FXYD3, FZD1, FZD2, FZD5, GABRG1, GABRG3, GAD1, GAD2, GADD45A, GADD45B, GADD45G, GALNT1, GALNT10, GAP43, GAPDH, GAS1, GAS2L3, GAS6, GATB, GCHFR, GDF11, GDF15, GEM, GGH, GINS2, GJA1, GJD2, GLIPR2, GLUL, GMNN, GMPR, GNAT1, GNAT2, GNB3, GNG11, GNG12, GNG13, GNG3, GNG5, GNG8, GNGT1, GNGT2, GPC3, GPM6B, GPNMB, GPR143, GPR160, GPRC5A, GPRC5C, GPX3, GPX4, GPX7, GPX8, GRIA2, GRIA4, GRID2, GRIK1, GRM6, GRN, GSG1, GSN, GSTK1, GSTP1, GTSE1, GUCA1A, GUCA1B, GUCA1C, GUCY1A1, GUK1, GULP1, H1-2, H1-3, H1-5, H2AJ, H2AX, H2AZ1, H4C3, HACD1, HBD, HDDC2, HEBP1, HEBP2, HEG1, HELLS, HERPUD1, HES1, HES4, HES5, HES6, HEY1, HHATL, HHIP, HIBADH, HJURP, HLA-A, HLA-B, HLA-C, HLA-DQB1, HLA-E, HMGB2, HMGN2, HMMR, HMOX1, HOMER3, HOPX, HOXB2, HOXB4, HOXB5, HOXB6, HOXB7, HOXB8, HOXB9, HOXC4, HSBP1L1, HSD17B11, HSD17B2, HSP90B1, HSPA5, HSPB1, HSPB8, HSPG2, HYCC1, ID1, ID2, ID3, ID4, IDI1, IER2, IER3, IER5, IER5L, IFI16, IFI27, IFI44L, IFI6, IFITM2, IFITM3, IFT57, IGF1, IGFBP2, IGFBP3, IGFBP4, IGFBP5, IGFBP6, IGFBP7, IGSF21, IL20RA, IMMP2L, IMPDH1, IMPG1, IMPG2, INHBA, INPP5K, INSM1, INSM2, IQGAP1, IQGAP2, IRF1, IRX5, IRX6, ISG15, ISL1, ISL2, ISOC1, ISYNA1, ITGA3, ITGA6, ITGAV, ITGB1, ITGB8, ITIH5, ITM2A, ITM2B, ITM2C, ITPRID2, JUN, JUNB, KCNB2, KCNC2, KCNH6, KCNIP4, KCNJ13, KCNJ2, KCNK1, KCNK3, KCNV2, KCTD12, KDELR2, KDR, KHDRBS3, KIAA1217, KIF11, KIF14, KIF15, KIF18A, KIF20B, KIF22, KIF23, KIF2C, KIF4A, KIFC1, KISS1R, KLF10, KLF4, KLF5, KLF6, KLHDC8B, KLHL35, KLHL5, KLHL8, KLRB1, KNL1, KNSTRN, KPNA2, KRT18, KRT19, KRT7, KRT8, LAMB1, LAMB2, LAMP2, LAMP5, LAPTM4A, LAPTM4B, LAYN, LBH, LCNL1, LDHA, LDHB, LEMD1, LEPROTL1, LGALS1, LGALS3, LGALS3BP, LGALSL, LGI4, LGR5, LHFPL6, LHX1, LHX2, LHX3, LHX4, LHX9, LIM2, LIMA1, LIMD1, LIPG, LITAF, LIX1, LLGL2, LMCD1, LMNA, LMO1, LMO4, LMO7, LMOD1, LOXL1, LPP, LRATD1, LRATD2, LRP1, LRP10, LRP2, LRRC17, LRRC39, LRRN2, LRRN3, LRRTM3, LSAMP, LSR, LTBP1, LTBP2, LUM, LUZP2, LY6E, LY6H, LYPD3, MAB21L2, MAD2L1, MAF, MAFB, MAFF, MAK, MAL, MAL2, MAN1A1, MAN1C1, MAN2A1, MAP1B, MAP1LC3A, MAP3K8, MAPT, MARVELD1, MATK, MATN2, MCAM, MCL1, MCM10, MCM3, MDFI, MDGA1, MDK, MECOM, MEF2C, MEGF9, MEIS2, MELK, MEST, MET, METRN, METRNL, MFAP2, MFAP3L, MFAP4, MFGE8, MFNG, MFSD2A, MGARP, MGAT4B, MGAT4C, MGLL, MGP, MGST1, MID1IP1, MINAR1, MIS18BP1, MITF, MKI67, MLXIP, MMP14, MMP2, MND1, MOB3B, MPP4, MRC2, MRLN, MRPS6, MSMO1, MT-CO1, MT-CO2, MT1E, MT1X, MT2A, MTTP, MTUS2, MXD3, MXRA8, MYADM, MYBL2, MYH14, MYH9, MYL12A, MYL4, MYL9, MYLK, MYO3B, MYO9A, MYRF, MYT1L, NANOS1, NAV3, NBL1, NCAM2, NCAPG, NCCRP1, NCOR2, NDC80, NDNF, NDP, NDRG1, NECAB2, NECTIN3, NEDD4L, NEFM, NEK2, NES, NET1, NETO1, NETO2, NEUROD1, NEUROD2, NEUROD4, NEUROG1, NEUROG2, NFE2L2, NFIA, NFIB, NFIX, NFKBIA, NGFR, NHERF1, NHLH1, NHLH2, NID2, NINJ1, NKAIN4, NKX6-2, NME1, NME4, NMRK2, NMU, NNAT, NOG, NOTCH2, NOVA1, NOX4, NPC2, NPFFR1, NPPA, NPPC, NPR1, NPTX1, NPTX2, NPVF, NPW, NQO1, NR2E3, NR2F1, NR2F2, NR3C1, NR4A1, NR4A2, NRARP, NRL, NRN1, NRP2, NRXN1, NSG1, NSG2, NT5DC1, NTF3, NTM, NTRK2, NUCB1, NUDT4, NUF2, NUPR1, NUSAP1, NXNL1, NXNL2, OAF, OBSL1, ODAD3, OIP5, OLFM1, OLFM3, ONECUT1, ONECUT2, ONECUT3, ORC6, OSBPL1A, OSTC, OTX2, P4HA1, P4HA2, P4HB, PAG1, PALLD, PALMD, PAPPA2, PAQR4, PARD3, PARD6B, PARM1, PARPBP, PAWR, PAX2, PAX6, PAX8, PBK, PCBP4, PCDH17, PCDH7, PCDH8, PCDH9, PCLAF, PCNA, PCOLCE, PCOLCE2, PCP2, PCP4, PCP4L1, PCSK1N, PCSK7, PDC, PDE6B, PDE6C, PDE6G, PDE6H, PDGFRA, PDGFRB, PDLIM1, PDLIM2, PDLIM3, PDLIM4, PDPN, PEG10, PERP, PEX5L, PHACTR2, PHF19, PHGDH, PHLDA1, PHLDA2, PHLDA3, PHYHD1, PIK3R1, PIM1, PIMREG, PIP4P2, PIP5K1B, PITPNA, PKIB, PKM, PKP4, PLA2G5, PLAAT1, PLAAT3, PLAAT4, PLAC9, PLAT, PLAUR, PLBD1, PLCE1, PLCG2, PLCXD3, PLD4, PLD5, PLEKHB1, PLIN2, PLK1, PLK2, PLOD1, PLP1, PLP2, PLPP2, PLPP3, PLS3, PLSCR1, PLTP, PLXNA2, PMAIP1, PMEL, PMP22, POC1A, POLE4, POLR2L, PON2, POU2F2, POU3F1, PPDPF, PPIC, PPP1R14A, PPP1R15A, PPP1R1A, PPP1R1B, PPP2R2B, PPP4R4, PRC1, PRCD, PRDM1, PRDM13, PRDM16, PRDM8, PRDX1, PRDX6, PRELP, PRKCB, PRL, PROM1, PROX1, PRPH, PRPH2, PRR11, PRRX2, PRSS23, PRSS33, PRSS35, PRUNE2, PSAP, PSAT1, PSMB8, PSRC1, PTF1A, PTGDS, PTGR1, PTH2, PTK2B, PTN, PTP4A3, PTPN13, PTPRZ1, PTTG1, PTX3, PXDN, PYGL, PYGM, QDPR, QPRT, RAB11FIP1, RAB13, RAB27A, RAB32, RAB34, RAB38, RAB3B, RAB3IP, RAD51AP1, RALYL, RAMP1, RAMP2, RARRES1, RARRES2, RASD1, RASGEF1B, RASGRF1, RAX2, RBFOX2, RBFOX3, RBMS1, RBP1, RBP3, RBP4, RBPMS, RCAN1, RCAN2, RCAN3, RCVRN, RD3, RD3L, RDH10, RDH5, REEP5, RELN, REXO2, RGCC, RGMA, RGR, RGS10, RGS16, RGS2, RGS4, RGS5, RHOB, RHOBTB3, RHOC, RIMS2, RLBP1, RND3, RNF180, ROBO3, ROM1, RP1, RPE65, RPL12, RPL41, RPRM, RPS12, RPS27L, RPS4X, RPS6, RRAD, RRAS, RRBP1, RREB1, RRM2, RS1, RSPH1, RTBDN, RTKN2, RTN1, RUNX1T1, RXRG, S100A1, S100A10, S100A11, S100A13, S100A16, S100A2, S100A4, S100A6, S100B, SAG, SALL1, SAMD11, SAMSN1, SAT1, SCARA3, SCD, SCG2, SCG3, SCG5, SCRG1, SCRT2, SCX, SDC2, SDC4, SDCBP, SDF2L1, SELENBP1, SELENOM, SELENOP, SELENOW, SEMA3B, SEMA3C, SEMA3E, SEMA4A, SEMA5A, SERF2, SERINC2, SERINC5, SERPINB9, SERPINF1, SERPING1, SERPINH1, SERPINI1, SERTAD1, SESN3, SEZ6L2, SFRP1, SFRP2, SFRP5, SGK1, SGK3, SGO1, SGO2, SH3BGRL, SH3BGRL3, SH3BP5, SH3YL1, SHCBP1, SHISA3, SKA3, SKAP2, SLC12A2, SLC15A3, SLC16A1, SLC16A14, SLC16A3, SLC16A8, SLC17A5, SLC17A6, SLC17A7, SLC1A3, SLC1A7, SLC22A8, SLC24A2, SLC24A5, SLC25A4, SLC26A7, SLC29A4, SLC2A1, SLC2A11, SLC2A12, SLC2A3, SLC32A1, SLC38A5, SLC39A12, SLC3A2, SLC40A1, SLC45A2, SLC4A2, SLC5A3, SLC6A13, SLC6A17, SLC6A20, SLC7A2, SLC7A5, SLC7A8, SLCO3A1, SLIT2, SLIT3, SLITRK2, SLITRK6, SMC2, SMC4, SMC6, SMCO4, SMIM1, SMOC2, SNCA, SNCG, SNTA1, SNTG1, SOCS2, SOCS3, SORBS2, SORCS1, SOSTDC1, SOX11, SOX2, SOX7, SOX8, SOX9, SP100, SPARC, SPARCL1, SPATS2L, SPC24, SPC25, SPINK4, SPINK6, SPINT1, SPINT2, SPOCD1, SPOCK1, SPOCK3, SPP1, SPRY1, SPRY2, SPX, SQSTM1, SRPRB, SSPN, SST, SSTR2, ST3GAL4, STAC2, STC1, STK24, STMN2, STMN4, STOM, STRA6, STRIP2, STX3, STX4, STXBP6, SULF1, SVIP, SYCE1L, SYNGR1, SYP, SYPL1, SYT4, SYT6, TAC1, TACC1, TACC3, TAFA3, TAFA4, TAGLN, TAGLN2, TAGLN3, TAPBP, TAX1BP1, TBC1D1, TBX3, TCIM, TENM2, TF, TFAP2A, TFAP2B, TFAP2E, TFPI2, TGFB2, TGFBR3L, TGIF1, THBS1, THRB, THY1, TIMP1, TIMP3, TK1, TKT, TLCD3B, TLE4, TM7SF2, TMBIM4, TMEFF2, TMEM100, TMEM106C, TMEM123, TMEM132A, TMEM141, TMEM14A, TMEM158, TMEM176A, TMEM176B, TMEM191B, TMEM196, TMEM215, TMEM244, TMEM245, TMEM37, TMEM38A, TMEM54, TMEM91, TMEM98, TMSB10, TMSB15A, TMSB4X, TNFRSF12A, TNFRSF1A, TNNI1, TNNT1, TNR, TOP2A, TP53INP2, TPBG, TPD52, TPD52L1, TPH1, TPM1, TPM2, TPM4, TPPP3, TPRN, TPT1, TPX2, TRH, TRIB1, TRIB3, TRIP6, TRNP1, TROAP, TRPM1, TRPM3, TSC22D1, TSC22D4, TSHZ2, TSKU, TSPAN10, TSPAN4, TSPO, TSTD1, TTC9B, TTK, TTLL4, TTR, TTYH1, TUBA1A, TUBA1B, TUBA1C, TUBA4A, TUBB2A, TUBB4B, TUBB6, TULP1, TWIST1, TXN, TXNIP, TYMS, TYRP1, UACA, UBAP1L, UBE2C, UBE2S, UBE2T, UCHL1, UGT2B7, UNC119, UNCX, UQCC2, UQCRB, UTRN, VAMP5, VAMP8, VASN, VAT1L, VCAN, VEGFA, VGF, VIM, VMP1, VSNL1, VSTM2A, VSTM2B, VSTM2L, VSX1, VSX2, VTN, VWA1, VWC2, VXN, WEE1, WFDC1, WFDC2, WIF1, WLS, WNT6, WT1, WWC1, WWTR1, XBP1, XRCC4, YBX3, ZFHX3, ZFHX4, ZFP36, ZFP36L1, ZFP36L2, ZIC1, ZIC4, ZNF385D, ZNF467, ZNF503, ZNF804A, ZWINT
Column: JCMM-27-435-s003.xlsx-markers_0_5_res-gene
Caption: presence of 21 cell clusters (Figure 3A). The highly and differentially expressed genes (Table **S3**)  Table S3  Click here for additional data file

Genes (6): GAPDH, GAS6, MERTK, PROS1, TMEM119, TREM2
Column: JCMM-27-435-s002.docx-0-Gene
Caption: using GAPDH as a housekeeping gene. The list of oligonucleotides is shown in Table **S1**  Table S1 Table S2  Click here for additional data file

Paper: PMC9889627
